Paper: PMC8980036
Gene lists read by software from the paper's tables and supplementary files (Rummagene). Names were converted to human gene symbols, whatever the organism studied; row order is not kept.

Column: 42003_2022_3243_MOESM4_ESM.xlsx-supp_gbn_input_data_csv-Unnamed_12
Caption: parameters apart from those we explicitly set, on the data provided in Supplementary Data **1**  Supplementary Data 1: Input data
Genes (5): PCBP1 TET2 KRAS CBL PIK3CA

Column: 42003_2022_3243_MOESM4_ESM.xlsx-supp_gbn_input_data_csv-Unnamed_13
Caption: parameters apart from those we explicitly set, on the data provided in Supplementary Data **1**  Supplementary Data 1: Input data
Genes (5): NRAS TP53 PIK3R1 PIK3CA ZRSR2

Column: 42003_2022_3243_MOESM4_ESM.xlsx-supp_gbn_input_data_csv-Unnamed_14
Caption: parameters apart from those we explicitly set, on the data provided in Supplementary Data **1**  Supplementary Data 1: Input data
Genes (5): GNAS PIK3R1 IGLL5 POLE WT1
